Paper: PMC11683116
Source: Rummagene, which extracts columns of genes from supplementary tables. Genes are given as human symbols even where the study used another organism, and not in the table's order.

Column: Table2.xlsx-Table_S2-Gene_name
Genes (360): ABRACL, ABRAXAS2, ACSL1, ACTR2, AHNAK, AIF1, AKR1B1, ALDOA, ALYREF, ANP32A, ANP32E, ANXA3, ANXA4, ANXA5, AP2B1, APEX1, API5, APMAP, APOB, APOBR, APOE, APP, ARF4, ARHGAP25, ARHGAP4, ARHGDIA, ARHGDIB, ARL6IP1, ARPC5, ASAH1, ATL3, ATP2A2, ATP2A3, ATP5F1D, ATP5IF1, ATP5MF, AZU1, B2M, BASP1, BICRA, BID, BPI, BSG, BST1, C9, CALD1, CALM3, CAMP, CAND1, CANX, CAP1, CAPG, CAPN2, CAPNS1, CAPZB, CARHSP1, CASP1, CAST, CAVIN2, CD2, CD36, CD44, CD84, CD99, CDC37, CDV3, CEACAM6, CEACAM8, CFL1, CHMP1A, CHMP1B, CHMP2A, CKAP4, CLC, CLIC1, CLINT1, CNN2, CORO1A, COTL1, COX5A, COX7B, COXFA4, CPNE3, CRIP1, CRLF3, CTSA, CTSG, CTSZ, CYBB, DAP, DBI, DBNL, DDT, DDX19B, DEFA1B, DOK2, DSTN, DYNC1H1, DYNLL1, DYNLL2, EBI3, EEF1D, EFHD2, EIF3F, EIF3G, EIF3I, EIF4H, EIF5A, ELANE, ELMO1, EMC10, EMILIN1, ENDOD1, ENO1, ENSA, ERH, ESD, EVL, F5, FCER1G, FLOT1, FLOT2, FTH1, FUBP1, FUS, FYB1, GBP1, GCA, GLO1, GLOD4, GMFG, GNA13, GRB2, GSTO1, GSTP1, H1-0, H1-5, H2AC6, H3-3B, H3-7, HADHB, HBA2, HBB, HBD, HCLS1, HDGF, HLA-A, HLA-B, HLA-C, HMGB1, HNRNPA0, HNRNPA2B1, HNRNPF, HNRNPK, HP, HPSE, HSD17B11, HSD17B4, HSPA5, IFI16, IFI35, IPO5, IQGAP2, ITGAM, ITGB2, KAT2B, LAP3, LASP1, LBR, LCN2, LCP1, LDHB, LGALS1, LGALS3BP, LMAN2, LMNB2, LRRFIP1, LSP1, LTA4H, LTF, MACROH2A1, MAOB, MCEMP1, ME2, MECP2, MMP8, MMP9, MNDA, MOGS, MPO, MSN, MTPN, MX1, MYL12B, MYL6, NACA, NAP1L4, NAPA, NAPG, NARS1, NDRG1, NDUFA10, NDUFB10, NDUFS7, NEDD8, NHERF1, NID1, NIPSNAP3A, NPC2, NPM1, NRGN, NUCKS1, NUCLEOLIN, NUTF2, OAS2, OAS3, OLFM4, ORM1, OSTF1, OTUB1, PADI4, PARK7, PCBP1, PDAP1, PDHA1, PDIA4, PDIA6, PEA15, PEBP1, PFN1, PGAM1, PGK1, PGRMC1, PLBD1, PLEKHO2, PLIN3, PPIA, PPIB, PPIF, PPP1R12A, PPP1R18, PPP1R9B, PRDX1, PRKCSH, PRTN3, PSMA2, PSMB10, PSMB8, PTGES3, PTGS1, PTMA, PTMS, PTPRCAP, RAB21, RAB27A, RAB37, RAB5B, RAB5C, RAC1, RAD23B, RANBP1, RAP1A, RAP1GDS1, RBM3, RBM8A, RCSD1, RGS10, RNASE3, RNF144A, RNH1, RNPS1, RPA1, RPL17, RPL28, RPLP2, RPN1, RPS10, RPS12, RPS14, RPS18, RPS27, RUFY2, S100A10, S100A11, S100A4, S100A6, SAA1, SARNP, SDHB, SEC11A, SEC13, SEC23A, SEC61B, SEPTIN11, SEPTIN5, SERPINA1, SET, SF3B6, SH3BGRL, SH3BGRL3, SLC2A1, SNX27, SOD1, SPCS1, SPN, SPTBN4, SQOR, SRGN, SRRM2, SRSF2, SRSF4, SRSF5, SRSF6, STAM2, STAT1, STING1, STIP1, STMN1, STOM, STT3B, STX7, SUB1, SUMO2, TAF15, TAGLN2, TALDO1, TAP1, TAP2, TAPBP, TARDBP, TBCA, TES, TGFB1, TIMP1, TM9SF2, TMBIM1, TMED10, TMED9, TMEM109, TMSB10, TMSB4X, TMX1, TOR1AIP1, TPI1, TPM3, TPM4, TRIM25, TXN, UBE2L3, UBE2V1, UNC13D, USO1, VASP, WBP2, WDR1, YWHAB, YWHAG, YWHAQ, YWHAZ, ZYX

Column: Table3.xlsx-Sheet1-Gene_name
Genes (110): ACTC1, ACTR2, AHSA1, ALDH2, ANP32E, API5, APP, ARHGAP18, ARPC2, ARRB1, BPI, BSG, CBX1, CDC37, CKAP4, CLIC1, COTL1, CPSF6, CRIP1, CTSG, DGLUCY, DHRS7, DOK2, DSTN, DYNC1H1, DYNLL1, DYNLL2, EIF3F, EIF4B, EIF4G1, ELMO1, ELOC, FUS, GLOD4, GP5, GSTK1, H3-7, HP, HSD17B10, HSD17B11, ITPR1, LAMTOR2, LASP1, LDHB, LRRFIP1, MCEMP1, MOGS, MSN, MTPN, NARS1, NCF4, NPC2, NRBP1, NUCKS1, NUTF2, OPA1, PDCD4, PDLIM5, PEA15, PEBP1, PGAM1, PLEKHO2, PPP1R18, PPT1, PRCP, PRKG1, PRPF19, PSMB8, PTMA, PTPN11, RAB35, RAB5B, RAP1A, RAP1GDS1, RBM25, RBM3, RCSD1, RPA1, RPL29, RPL3, RPS10, RPS27, RSU1, S100A6, SEC13, SEC23A, SEPTIN5, SEPTIN9, SNX27, SPCS1, SPN, SPTBN4, STAM2, STAT5B, STX7, SUCLG2, TAGLN2, TLR2, TMEM109, TMEM40, TNPO1, TPM4, TPP1, TRIM28, TXN, USO1, VAT1, YWHAB, YWHAG, YWHAQ
